Paper: PMC10685364
Gene lists read by software from the paper's tables and supplementary files (Rummagene). Names were converted to human gene symbols, whatever the organism studied; row order is not kept.

Column: main.nxml--Receptor
Caption: with PP were enriched in the PI3K/Akt pathway. Molecular docking results are shown in **Table 1**  Binding energy of compound to target (kJ∙mol−1)3,7,8,2′-TetrahydroxyflavoneAKT1EGFRIL6TNFVEGFA
Genes (5): IL6 EGFR AKT1 TNF VEGFA

Column: mmc1.docx-2-Targets_of_PP
Caption: Multimedia component 1
Genes (911): ADRA1D DPP4 TPMT JUN CNR1 ITGB6 HSP90AB1 TOP2A MPEG1 PI4KB NUAK1 CCNC GBA1 SLC22A2 CDK5R1 CYP1A2 MAPK14 POLB SAE1 GSTK1 TH METAP1 PPP1CC PTK2B ENPP2 MAOB PTGIR AKR1C3 CYP11B2 PLK4 SCN9A PDK1 SLC5A1 CAPN1 NOS2 ABCB1 NAMPT CHRNA2 CSNK2A1 CPB1 YWHAG IGF1R GABRA2 F2 CAPN2 RXRA CDC25B SPHK1 CDK8 IL6 SCN10A FGF2 PPARG DYRK1B SLC13A5 CMA1 ANPEP SREBF2 HNF4A PARP1 IMPDH2 PDPK1 FFAR1 CYP2C19 BDKRB2 HDAC6 CA1 EPHB3 TBXAS1 FDPS DAO ACE2 ASAH1 NPBWR1 TRPM8 ACVRL1 TGFBR1 ABAT CYP3A4 APH1A KLK1 NR0B2 MAP3K14 FYN PDGFRB INSR PRF1 MAOA GRM3 GRK6 CA5A P2RY12 GPR119 PTPN1 SF3B3 KDM5C MPO PLA2G4B ADRA2A STAT3 DGAT1 HSD17B1 SERPINA6 HTR1D PPP5C NFKBIA CCNE2 PI4KA OPRK1 CSK BDKRB1 PIK3CB KDM4A SELP TYK2 PDF SLC6A2 UGT2B7 TBK1 NEK2 LNPEP TNKS RARB PLAT ADAMTS4 CTSA ESR1 ADCY10 PLG TGFB1 CACNA2D1 NR3C2 TK1 PTGFR GRK3 SLC16A1 MTNR1A CDK9 GABRB3 MAP3K5 FTO FUCA1 HDAC10 PDE2A FAAH TNKS2 ERBB2 UPP1 CDK1 PLA2G2A PTPRS CHRNA3 SLC22A6 SETD7 CRHR1 FASN CES2 KCNN2 KDM1A HMGCR EPHX1 CHRM5 SLC1A2 MME EGLN3 BRD2 ADRA1B CLK2 FAP FNTA CA5B CCNB2 OXER1 LYN SLC18A2 RAPGEF4 CYP17A1 HTR2B CYP2C9 CASP1 TKT AMPD1 MST1R EBP ADORA1 DPP8 CXCR2 AURKB BCHE SGK1 SRC PGK1 CSNK1D NQO2 ITGA4 PRMT3 MGLL PTP4A3 TYMP BRPF1 RPS6KA3 PKN1 HTR2C RBBP9 PTGER2 HSP90B1 SCD NPC1L1 NCSTN AKT2 RORA GRIA2 SLC22A12 LIPE TAS2R31 ACP1 ERCC5 ASF1A CCNA2 PTGES ICAM1 GRM6 NR1I3 LTA4H F9 CAMKK2 KIF11 ADK GPBAR1 PRKDC RBP4 PLA2G4A GAPDH SLC15A1 PIM1 PSEN1 NAAA HSD11B1 GRM4 ST6GAL1 PRKCE SSTR3 TLR8 CDK5 P2RX7 MKNK2 CCNB1 SLC6A4 AKT1 PLK1 SLC1A3 IRAK1 PTGDR2 EPHB2 GABRA1 SLC5A2 GABBR1 GCGR MMP14 PRKCA GUSB CASP7 JAK1 PDE7A BHMT2 ACACB KDM5A MAP2K2 MDM2 TRPV4 HPGDS DAGLA GPR139 KCNA5 HTR1B GGH GFPT1 DPP9 FABP3 CD38 QPCTL PRSS3 PIN1 XPO1 MMP3 F11 CTRC GABRR1 MAPK11 BRD4 AVPR2 PIM3 NR4A2 OPRD1 CFD ADAM10 PLA2G5 CPT1A YES1 GSR GSK3A CBR1 PDE10A HTR7 KDR MC5R WEE1 CDK3 KIF20A C5AR1 KDM2A KCNN3 REN CCND1 KDM3A PRKCQ ALOX5AP ATP4B HSD17B7 PTPN11 ESRRB OPRM1 SMO PYGL PTGER4 ELANE APH1B MPI HDAC2 PGR CNR2 PON1 PTPRF PTK2 CPB2 JAK3 ABCG2 SRD5A2 SLC5A4 ESRRA SSTR1 POLA1 ADORA3 CTSD PIK3CD EDNRB PABPC1 DUSP3 EPHA2 HSD17B3 CXCR1 ALOX15 PLAA CYP26A1 HSP90AA1 PGF HSPA1A GNRHR PSENEN CX3CR1 SLC47A1 PTK6 FABP2 MC4R PSEN2 PRKCB HRH4 CYP1A1 ERN1 NAT1 CYP1B1 GLRA1 TK2 WNT3A PTGES2 NR1H4 QDPR ADRA2B EP300 TYR BAD RXRB SERPINE1 ADRB1 PRKCZ PDE6A HSD11B2 JAK2 GRM2 ALPG AHR CCNT1 CA12 RARA CTSC AKR1B10 CDC25C SELE MAP3K7 DYRK1A OAT ITGAL MAPK9 SIRT2 CA7 PDGFRA KDM5B SGPL1 DCK BCL2L1 HSD17B14 MAPK1 CYP24A1 ABCC1 ITGB1 PTGS2 F3 CCR8 CTSL NFKB1 CYP19A1 KCNN4 ABCC9 CDC42BPA NLRP3 KCNK2 PDE4B KDM4C NQO1 BRD3 GRB2 MYLK FGFR1 LCK FGR GPR84 FLT4 GRK1 BBOX1 FNTB MAPKAPK2 CLK3 CCNH KDM4E PPARA MAP2K1 CASP3 GRM8 PIP4K2C SHBG TSPO HPSE GSTM2 PTAFR PTPRC SLC29A1 ALOX12 LDHA OXTR PLAU PLA2G1B IGFBP3 NR1H2 KEAP1 EDNRA CFTR KCNA3 HTR3B FOLH1 PTGDR CCNE1 TLR9 HCK FLT1 ABL1 SLC9A1 PDE4C DAPK1 ITGAV VEGFA PEPD CALCRL HIF1A RORC MAPK8 PTGER1 PIK3CA ALK NTRK2 PIM2 PRSS1 RNPEP DUT FABP1 CPA3 PYGM CA3 NOS3 PARP3 PDE9A NPY5R PITRM1 CDK4 HRH3 PREP MB PTGIS SMPD2 CDK7 EPHB4 LYPLA2 CTSS G6PD LRRK2 PPM1B GRM7 GLP1R IGFBP1 TRPV1 HDAC11 CSNK1A1 CYP26B1 SLC25A20 CCR5 AR RIPK2 BCL2A1 IL6ST GCG MMP9 CA13 KCNN1 DRD3 NEK1 CCNA1 S1PR3 DHODH TBXA2R GRK2 CHRNA7 GRIK5 PTGER3 KCNK3 SOAT2 MMP16 PGGT1B BRDT KYNU S1PR1 CDK6 PIK3C3 VCP MMP7 TTL HCRTR1 PLK3 MAPK15 IKBKB ITGB2 CSNK2A2 CHRNA4 EIF2AK2 PRKACA GPR88 CYP27B1 PRKCH PTPN22 CSF1R CHEK1 SSTR2 SIRT3 GRK5 ACHE SHH RELA SRD5A1 TYRO3 SCP2 HMOX1 GCK GSK3B CSNK1G2 ITK NR1H3 CISD1 GABBR2 PIK3C2B KCNMA1 SCN5A CHRM4 PIK3CG SYK CHRM1 ADRB3 MAPK10 CA2 PKM AMPD3 QPCT PPIA ADAMTS5 CCR1 EGFR GRIK1 CHRNB2 PNMT INSRR LYPLA1 GRIK3 IGFBP5 ADH1A GPR55 GRIK2 FADS1 MET HDAC3 CA9 LGALS9 DHFR CACNA1C EGLN1 AKR1C1 PIK3R1 TRHR F2R FDFT1 HSD17B2 HDAC8 PTPRCAP APP ITGB3 EIF2AK3 GRIA1 ADRB2 MMP10 ACP3 GRIA4 CAMK2B BACE2 MMP8 ALDH5A1 PHF8 CDA HAO1 FGF1 HSPA8 VCAM1 AKR1C4 RAF1 PAOX SLC28A3 XDH MKNK1 CES1 KDM6B KIT RPS6KA2 EPHX2 CPT2 NR3C1 RET AKT3 ITGB5 F10 CPA1 ADRA1A TNF RGS4 CD81 SORD CHRNB4 SOAT1 PLA2G10 CDC25A TACR1 RARG UBA2 PARP2 SIRT1 AKR1A1 CTSB KCNQ1 FBP1 ACE IGFBP6 MAPT LPAR2 IGFBP2 BACE1 SLC1A1 MMP2 GRM5 HSPA5 PPP1CA DRD5 MMP12 ADH1C ALOX5 HTR2A IRAK4 LGALS3 BMP1 ADA BCAT2 MGMT GAA DYRK2 ADAM17 ALDH2 DTYMK AMY1A CTSG PDE3B ECE1 CHRM2 TYMS BLK PGD PFKFB3 SLC6A12 IL2 EHMT2 S1PR2 SLC6A11 CA4 GRM1 CTSK CDK2 CLK1 CACNA1B AXL NAE1 SI SSTR5 HRH1 NTRK1 GABRA3 HTR6 CTBP2 NR1I2 STS S1PR5 TTR MC3R FABP5 PRKD1 AHCY COMT MMEL1 MPG BTK SPHK2 ROCK1 CA6 SIGMAR1 NEK6 ARG1 AVPR1A ADCY1 CASR ROCK2 CHRM3 ENPEP AGTR1 CTSH SFRP1 CA14 HCAR2 PDE4A MMP26 S1PR4 AKR1B1 SLC2A1 CALM1 PDE5A PDE6D DNM1 ESR2 PLK2 SLC8B1 ODC1 IMPDH1 LDHB TAAR1 RXRG SLC6A3 GLUL CCR3 GLRA2 FUT7 CASP6 IDO1 RASGRP3 CREBBP CCNB3 TUBB1 P2RX3 ATP4A TUBB3 THRA SLC6A13 BRAF AMPD2 DRD1 TMIGD3 IGFBP4 PLEC TACR2 MIF TLR4 CCKBR CDC45 RCOR1 GLO1 ADORA2A THRB SLC6A1 HTR1A MAPK3 TACR3 KMT5A ADORA2B RPS6KB1 HTR3A XBP1 DPP7 GPR35 PRKCD GPER1 HRH2 MCL1 NCOR2 AURKA HCRTR2 CPT1B GABRG2 PTPN2 LPAR1 PDE3A MGAM BCL2 LIPC GIPR GABRB2 DRD4 MMP13 TEK ITGB7 KLK2 LPAR3 TRPA1 TOP1 OGA KCNJ1 DHCR7 KCNE1 MERTK APEX1 PTGS1 SLC7A5 CYP51A1 CDC7 FEN1 MCHR1 FFAR2 DNPEP SLC10A2 AOC3 MC1R MMP15 DRD2 HDAC1 MDM4 TLR7 TERT GSTP1 GABRA5 PPARD ESRRG KMO MMP1 AKR1C2 LTB4R KCNH2 NOX4 TTK PDE1A SSTR4 CASP8 ADRA2C ITGA2B HPGD SNCA FLT3 MTOR PNP PTPN6 PDE4D GPR18 FABP4 LIPG ATR CLK4 VDR PRKCG ALPL FFAR4 NOX1 MTNR1B SQLE CYP11B1

Column: mmc1.docx-2-Targets_of_BPH
Caption: Multimedia component 1
Genes (807): PROS1 ETV1 KLF4 ESR2 HAVCR2 PRLH PXN HAAO TIMP3 TBX3 CFD ZNF165 ESR1 SPDEF OXTR HEY2 CSTA RMC1 RASSF10 VIM CEP55 DLG5 CLPTM1L DKK3 SPMIP8 SRD5A2 ABCA1 CCND1 CLU AIM2 CHEK2 EPHB2 VCL CDO1 CYP11A1 MZB1 PPP1R14A MAP3K5 LPAR2 TGFA MEIS2 TMSB15B EPGN PBOV1 NTSR1 BRS3 NGF TM4SF1 FGF7 SPRY2 TRPM8 UGT2B15 MAD1L1 MSMB ENO2 FLVCR1 ANXA7 E2F1 H4C8 VEGFB IGFBP2 CYP2B6 PLD1 CTSB TRPM2 HOXA7 IL18 GPRC5A CA9 EGFR GPC1 SMAD4 FXYD3 KCNQ3 LAMP2 LMLN SERPINF1 HPS1 DKK1 KLK4 P2RX1 BRCA1 MXI1 DRD2 TRPS1 CD274 IDO1 TUSC3 HIC1 HTRA2 NOS2 INHA KRT15 ATF3 MPO PAWR ID1 CASR IMP3 PLAU CD44 VEGFA CTCF BCL2 TGFB3 AKT2 HMGA2 ORM2 MSR1 APOB PIK3R3 CANX ARHGAP24 PANK2 TGM4 GGTLC3 GLI2 CCNB1 YY1 HP KLK7 ADAMTS1 PIK3CD PLA2G5 HLA-A GSTT1 AKR1B10 GRP ERG IL15 CRAT AFAP1 NQO1 PTK2B IL7 IRX4 PGR PIK3CA PIK3CG CSAD OR51E1 PLK1 EGR1 HLA-G GSTK1 ELAC2 HEY1 ACTB TGFB1 HSD3B2 MET GDF15 CCR2 BCL11A H4C13 CXCL14 PLA2G15 VDR POTEH IL10 MFN2 SLC43A1 BACC1 GSTM1 SCN8A ADM CIP2A PSCA MAGI2 KIDINS220 MARK2 ANKS4B PDZD2 COL4A2 IGF1 MAP4K4 SCN2A ITGA6 ALDH2 H4C1 PAGE3 FN1 FLT1 POSTN CHRM3 MT-CO2 CRK SETDB1 SULF1 PON1 STEAP1 FLI1 WDR77 PDCD4 HMGA1 MRE11 KRT20 PAGE2 TMPRSS13 GHRH FGFR4 MTOR CAV1 FYN FOXM1 LONP1 ACE IL17B SGK1 TP73 PLXNA1 ADRA1A CD177 TXNIP CTAG1B INSL3 SSBP2 STIM1 STAR SEPTIN6 POTEA SULT1E1 CCL2 CGB8 IL1RN RARB CDC37 KCNQ2 PAK1 TTF1 AR GLI1 CAT FGF23 GCLC PTN SRD5A1 GNAS WFDC1 CDC6 FGFR1 SIM2 PAX5 MAZ ARF6 GRAP2 CXCR5 STS LOX PAQR3 RNASEL KDR GPR42 CCR5 NFIB HOXD3 NRBP1 THBS2 SWAP70 ADCYAP1R1 PTK7 RDH11 CD276 ALDH1A1 AZIN2 MARCHF5 CCL19 HPSE PPARA THBS1 CXCL8 NDRG2 ADRA2A FOLH1 RERE GGCT MAPK14 H4C14 ETS1 GTF2H1 ELN TNF CMA1 VWCE STAG1 ANXA2 BET1L LPAR1 PAGE5 CRYZ KCNK2 CASP3 PARM1 FGFR3 IL22 CYP2D6 SMAD2 DAPK1 GOLPH3 IL21R UGT1A1 GGT1 ABCB1 THRB HNRNPM HIF1A TRPV6 ALKBH3 PLCL1 CHRM5 HBS1L SRY IL4 SLC22A1 TSPO PRL LDHA ILK UHRF2 KCNMA1 ABCA5 LEMD1 ADRA1D TPM1 BMP2 POU5F1B IL10RA AHSA1 SQSTM1 KRAS TP53 MED25 UGT1A8 HSPA1B SPOP RNF2 TXN CTNNB1 LPL HDAC1 GNRHR PPARG TIMP1 AKR1D1 FGF10 COL4A4 HNF1B POTEG MMP14 USF2 SYN3 CCL3 RORA UGT1A4 POTEF COMT JUN OR51E2 TFRC CD82 ATM PPARD WNK1 EFNA2 NGFR GTF2H2 PSMG1 KLK11 SOX11 SYT7 TGFB2 FGL1 KHDRBS1 CUBN PRRT2 STAT3 PRG2 KLK5 GSTM3 PRDX3 H4C11 BMP6 IL10RB MTDH VAT1 KCNH7 SOX2 CHRM4 SFRP1 CYP1B1 FCGR1A IFNA13 PDE6G IGFBP5 SFRP2 TOP2A FUZ SRF H4C3 NDRG3 ZFHX3 KIT TDRD1 CYP3A7 TMPRSS2 EPHA6 ARL11 SLC18A1 UGT2B7 H4C6 PDS5B MED15 MST1 INSR SSTR1 PTOV1 FGD4 ANO1 ALOX12 IGFBP3 EDNRA DUSP2 NOS3 MKI67 SLIT2 PIM1 RIPK1 BMP5 CCL5 CDKN1B AIMP2 GADD45GIP1 STC1 TLR4 IL17A ROCK1 STAT5A LGALS8 BRCA2 CCN3 ATP12A HOXB13 MMP2 TBC1D3B ERBB2 UGT1A6 FTH1 KLF6 NANOS2 CCN1 ACKR3 DUT SLC45A3 AP3B1 TAOK1 ACE2 HSD17B7 ADIPOQ REN CD28 TBC1D9 MIB1 FGF9 MSMP H4C5 CYP3A4 QRFPR EDNRB KCNH2 UGT1A10 GIT1 POTEE SFRP4 MTHFR COX5A RASSF1 HSD17B3 ABCB4 GUCA2B BPI F2RL1 ITGBL1 UNC13A TGIF2LX CREBRF ALOX15B NAIP UGT1A7 ATG9A MRC1 SPP1 FOXP3 IL6R CDS1 RFX6 GH1 WIPF1 CLDN3 PDE11A LYZ H4C15 PAGE4 ACSS2 LGR6 ARMC5 ATP8B1 SPINT1 KLB ANGPTL4 ANGPT2 CYP17A1 PROM1 VIPR1 DRD1 IFNG IL13 ENPP2 CCR7 PIM2 WDR11 GDNF GSR TBPL1 RECK CYP21A2 HPN GADL1 TRAF6 MSH2 S100A8 SMURF2 PSAT1 NKX2-1 IFNA1 SPATA19 AKR1A1 CALCA SHBG KAT5 CPA4 EHBP1 MCAM SLC25A21 FGF2 CYP3A5 SOX9 H4C9 MYC EPOR IL21 CYP2C9 TWIST1 CGB5 PDE5A DCLK1 COL4A3 TFF1 DYNLL1 ODC1 H4C2 ADIPOR1 TLN1 STEAP3 MIA TMBIM6 RHOA SOD1 TERF2 IMMT CGB3 TSPAN1 EIF3H CDH1 GNRH1 HTR2A ARG1 HSD17B2 ARIH1 PYCARD GPER1 IGF1R CASP9 PMEPA1 ABL2 KDM4C LILRA3 SLC22A3 NCOA1 FGF17 AXIN1 STEAP4 ACCS SNAI1 ORM1 IL17RB SRC LEP SLC52A2 COX8A FGFR2 PGF PLAG1 NR1I2 PATE1 CPOX POTEB PAM SOCS3 CRP TFF3 BAX IL2 GALNT3 TXNRD3 TAOK2 SLC6A3 AHR ALOX5 SLC18A2 CD34 S100A9 CYP19A1 NBN TRPM7 CYP1A1 MAPK1 ITGA4 HES1 DUSP1 PRAC2 ZFP91 CHRM2 SSTR2 TMEM45B RMDN3 CYP2C19 APC ADRA2B CD63 KLK2 DLEC1 ZNF410 POU5F1 SLC12A5 HSPA1A ISYNA1 MGMT OSM NFKB1 IL25 NAT2 MAP3K8 HSD17B1 ELL2 CDK4 PRAC1 ANO7 CYP3A43 MMP3 CHRM1 GABPA MMP9 ANGPTL2 CTAG1A RARRES2 KITLG TUG1 FOXF2 GDE1 AMACR NUP62 DNMT1 RABGAP1L RARRES1 CNR1 SMARCAL1 DAXX TLR9 VCAN SLCO6A1 AGTR1 LPA CYP7B1 ENDOD1 SLC7A1 A2M ADCYAP1 CSF2 PYCR1 CXCL16 DRD5 TIMP2 HHEX SST ALOX15 GSTP1 PTHLH SFN ALB LTBR IFI44 BAMBI ZBTB7A ACP3 PCNA CXCR6 SLC2A9 HTR1A RPS10 IGFBP7 SPINK1 PTGS2 AKT1 GATA3 EZH2 SMAD9 CTNND2 GATA5 PAGE1 CIMAP1A KLK15 UGT2B17 HPGDS SERPINB5 POTED MLH1 MAP3K3 PMS1 S100A6 NFE2L2 ZFX IL6 NME1 DPP4 CAV3 ABCB11 AURKB S100A11 ELOVL6 GLCE DCTN4 NPEPPS FOXF1 CDX2 ABCG2 CXCR1 RANBP3L SEMA3F JAK2 MAPK7 TRPV1 NELL2 LOC102724197 RCE1 PAX2 CAV2 CXCL13 LASP1 NPRL2 TXNRD2 KLK3 CFI HOXC6 KCNH6 H4C12 CDKN2A PGC BRAF KDM5B CGA FTL SLC2A6 ALDH7A1 FST RNF19A FLT4 RPL10 SATB1 YAP1 IL17RA AKAP12 CISH F2R ADRA1B MAS1 CD81 EGF PTEN STEAP2 GATA6 CBX4 RENBP SLC33A1 HMMR CCDC8 ACR EDN1 ENPP1 SSTR4 S100A2 MMP7 H4C4 PIK3CB IGF2 CST3 CYP11B1 POLDIP2

Column: mmc1.docx-2-Overlapped_targets
Caption: Multimedia component 1
Genes (177): HSD17B2 KDR TLR4 CYP3A4 GNRHR PIK3CD DPP4 TGFB1 VEGFA NOS3 ITGA4 ABCB1 CNR1 SRD5A2 CYP19A1 PLAU ODC1 MMP7 SSTR4 VDR FYN IGF1R REN CYP17A1 F2R DRD2 COMT ACE GPER1 CDK4 OXTR PGR KDM5B STAT3 IL2 PDE5A CMA1 CCND1 PIM2 ALOX5 MPO PIM1 IGFBP3 ADRA1B IGFBP2 CYP11B1 ACP3 INSR HSD17B7 IGFBP5 AHR EGFR CCNB1 ERBB2 DAPK1 PGF NR1I2 ENPP2 CYP1A1 CD81 TRPV1 LPAR1 KIT AURKB ALOX12 LDHA EDNRA KLK2 AKR1B10 BCL2 KDM4C AKR1A1 FLT1 NFKB1 ESR2 JUN HIF1A HPSE CA9 PLK1 CYP1B1 FOLH1 AKT2 GSTP1 CASR PIK3CG GSR ADRA2B MMP9 MTOR CASP3 SRD5A1 STS HTR1A TLR9 SSTR2 PIK3CA MMP3 RARB THRB PLA2G5 MAP3K5 ADRA2A EDNRB BRAF HSD17B3 CXCR1 CFD ARG1 DRD5 AKT1 CHRM4 ALOX15 CHRM5 HSPA1A SSTR1 DRD1 CHRM1 PIK3CB GSTK1 ABCG2 HSD17B1 ESR1 SLC18A2 CHRM3 RORA IDO1 DUT SLC6A3 SGK1 PTK2B HPGDS KCNK2 SHBG FGFR1 LPAR2 PPARA PPARD MMP2 SFRP1 ALDH2 ADRA1D MMP14 MAPK14 MET NQO1 AR FLT4 TRPM8 TSPO KCNMA1 EPHB2 ROCK1 JAK2 MAPK1 HTR2A ACE2 TOP2A KCNH2 SRC AGTR1 CTSB PON1 CHRM2 CYP2C19 NOS2 CYP2C9 PTGS2 TNF HDAC1 UGT2B7 PPARG FGF2 MGMT CCR5 IL6 ADRA1A
